Paper: PMC11515467
Gene lists read by software from the paper's tables and supplementary files (Rummagene). Names were converted to human gene symbols, whatever the organism studied; row order is not kept.

Column: 13036_2024_Article_456.nxml-Table_6-Proteins
Genes (8): AR CYP17A1 CYP51A1 HMGCR NR1H3 RORA RORC SREBF2
